Paper: PMC7585446
Gene lists read by software from the paper's tables and supplementary files (Rummagene). Names were converted to human gene symbols, whatever the organism studied; row order is not kept.

Column: 42003_2020_Article_1334.nxml--Unnamed_5; 42003_2020_1334_MOESM4_ESM.xlsx-S13-Unnamed_6; 42003_2020_1334_MOESM4_ESM.xlsx-S14-Unnamed_3
Caption: The top five loci containing missense lead variants are described below, while all 5**1**  Association results of 51 missense variantsGeneSCMH1CCN1PHC3PAMSTC2ZFATHAPLN3SPSB3DTLIRS1ADAMTS3CCND3ZNF800CNOT4ABCC9E2F7SERPINA1ARHGAP17ABCA6ADAMTS10RYR1LTBP4IL11ZNF628CACNA1SGCKREIF2AK3CPS1PSMD2AC008695.1RREB1LOXL2ZFHX4ENPP2MYPNCDKN1BPRIM1WSCD2SH2B3NCOR2RIN3SMAD3PMLACANPKD1NTAN1MYO1CZBTB4AATKCEP192
Genes (49): STC2, E2F7, PRIM1, PHC3, MYPN, IL11, ZNF800, ZBTB4, PKD1, LTBP4, RREB1, NTAN1, ABCA6, ADAMTS10, SCMH1, SPSB3, CCN1, ZFAT, PAM, SMAD3, IRS1, GCKR, SH2B3, HAPLN3, SERPINA1, NCOR2, PSMD2, LOXL2, WSCD2, MYO1C, PML, ZFHX4, CCND3, ABCC9, RYR1, DTL, CEP192, CNOT4, ENPP2, ZNF628, ARHGAP17, CDKN1B, CPS1, EIF2AK3, CACNA1S, RIN3, ACAN, LMTK1, ADAMTS3

Column: 42003_2020_1334_MOESM4_ESM.xlsx-S2-Unnamed_8
Caption: A flow chart of this study is displayed in Fig. **1**  Supplementary Data 1–17
Genes (684): BCKDHB, ZFAT, EML1, PHF21A, RNF123, GPR139, STX10, PRKCA, NUCKS1, MANBAL, NUTM2F, KIAA2012, NDST1, MIER1, PSMD2, FNDC3B, COLGALT2, HAPLN3, FKBP7, CYP2C19, HHIP, TRIP11, FGF18, PTK2, JAG1, MAPKBP1, ZBTB26, CACNA1S, PRRX1, ASTN2, CUL7, USP53, CCDC62, CHD8, HMGA2, DAAM2, TGFB2, MRTFA, SCAPER, PSKH1, PAPPA, NOSTRIN, CYP2U1, UHRF1, PARP12, GRM4, RNF183, PLIN4, DOT1L, PLA2G3, DOCK9, DGKD, HLA-DRB1, JAZF1, PLCE1, NTAQ1, DLK1, SBF2, NOS3, INSR, SLC4A1, RERE, DCTN3, FBLN2, ZNF827, LMTK1, PRKG1, MNT, BRD10, SH2B3, ZSWIM6, SFRP1, RBPJ, LCORL, ECE1, RECQL5, COBLL1, RALGPS1, CPZ, IL17RC, DYSF, TANC2, NIPSNAP1, RUNX1, GABPB2, RNF144B, PDE3A, GLIS3, RNF169, CASZ1, HEMK1, SUSD5, CPS1, EPAS1, GRB10, PHF5A, SF3A3, RSPO3, PCGF3, SKP2, DNAAF9, HEXIM1, IL16, TMEM204, PLAG1, ADAMTS3, SMOC1, PARD3, JDP2, COL24A1, DNAAF10, ITGB6, SLC16A9, ARID4B, FGFR4, PRIM1, CCDC192, DAB2, ZNF608, WNT7B, BBOX1, DBF4B, MYPN, NFATC1, ASAP1, ARHGEF40, SPSB3, PTCH1, NEURL4, FES, ADAM17, FADS1, BAMBI, TGIF2-RAB5IF, ZNF512, TESC, SLC43A2, PASK, ARL15, NTN1, DST, SOAT2, SIL1, DCST2, SMAD3, PDLIM4, CAMKMT, HDAC9, FBXO11, HLA-DMA, L3MBTL3, MYO1C, CHGA, ARHGEF12, CDC16, RIN3, ANAPC10, TTLL5, MECOM, AS3MT, TRPS1, HPN, PTPN14, CYBRD1, CMKLR2, CACNA1D, HNRNPM, ADCY4, COL4A2, HIF1AN, SLC44A2, PTPN1, NTAN1, ICE1, SSH2, ABCC9, VMP1, ARHGAP21, AP2A1, CREB5, SNX11, NRDC, IRS1, CUL3, ARHGAP24, RAB22A, LIN28A, TMEM176B, COL6A2, NUCLEOLIN, ABR, ID4, MYLK4, PKD1, CETP, SOX5, ADAMTSL3, SLC20A2, PDE1A, COL27A1, RFC1, INO80, INS-IGF2, LTO1, CCDC3, ADAMTS10, PRTFDC1, NUDT6, SIM2, HEATR3, CSGALNACT1, SMOX, HMCN1, SEC24D, CMIP, FOXK2, PRKCE, LRRC69, BBC3, IP6K3, MMP16, PYGO1, E2F7, HEY2, COX7A2L, TOP2A, FOXN2, SP3, PPL, AOPEP, MAPT, ZNF165, GH1, EDNRB, BMP6, EFEMP1, GNAS, PDE11A, ABCB1, ETV6, DPF3, SNRPC, SMARCA5, TSPAN9, LAMC1, FHIP1A, LRRC71, BRICD5, FOXP2, SKI, SPG7, LMF1, MFAP2, BIN1, PABPN1, ADCY9, PNKD, EZH1, DNMT3B, UVSSA, GDF5, LUZP1, RYR1, MSRB3, CMSS1, KLF13, MTMR2, CFAP299, XKR7, H1-10, DNMT3A, GLS, KIAA1614, SLC26A8, MOBP, ZNF469, SORT1, PTPRU, SEPTIN14, REST, MASP2, DYM, DNAJC27, TMIGD1, VAMP5, KHNYN, DLG1, HABP4, PHC3, WASHC3, SLC27A6, MAN1C1, PROCR, FAM120AOS, DNAH12, MYO9B, ACVRL1, PLA2G6, GNA12, HERC4, FKBP10, SMAD6, NHEJ1, JPH2, GRK5, ADGRD1, MAP2K6, MPPED2, NCR3, ANKFN1, CEP192, CXXC5, STC2, HMGA1, PDE10A, FHL2, TET2, CLIC4, SMCO3, DNM3, CNBD2, EYA4, PKN2, TACC3, HLA-B, NIBAN1, CALCOCO2, PLEKHA1, TRA2B, HGFAC, TIAM2, RIC8B, KDM2A, ABCA6, TRIM71, ATP2B4, ERG, ZBTB4, PXMP4, SLC9A4, GCKR, GPHN, ZFP64, MARK3, QSOX2, KLHL21, MBNL1, RRP15, LMNA, BAHCC1, CNTNAP5, AKR1C4, TLE1, NEDD4, LLGL1, INTS7, RBL2, ATP5MC2, AIF1, TIPE3, TEAD3, ADAMTSL1, LOXL2, ELP1, PECAM1, B4GALNT3, ABCC8, MGAT3, PHC2, KCNJ2, CELSR2, SLC1A5, ADGRL4, STAU1, DNAJB4, NCOA6, SPRED2, CCND2, NF1, MAP2K7, EXOG, GIN1, COLEC11, KIZ, WNT9A, TULP4, CCDC171, FAM193B, EXD3, TSR1, PLCL1, PIK3R1, MMP14, LMX1B, GLI3, PPIF, BOK, SCUBE1, MVB12B, UBR1, TLK2, AMPD3, LTBP1, TLN2, ITCH, DLST, JAK1, SLC7A1, GHR, PPARG, ZNF576, GUCY1A1, THRB, NEO1, CDK6, CHSY1, MAP3K3, GAPVD1, DAB2IP, DNAJC13, CDCA2, ARHGAP42, PML, KLRG1, LTBP4, BCL6, SCARF2, GNGT1, SDCCAG8, ADAMTS19, AKAP9, PEPD, CFAP61, STRN, SHOX2, VGLL4, TBL2, MGRN1, SLC38A1, CD164, DGKH, WNT4, USP10, FGFRL1, KLHL25, NFKBIA, KCNMB4, CFLAR, MMRN1, ARID5B, COL15A1, CRADD, NFATC4, PCGF5, EXOSC5, MLXIP, DENND2A, SPAAR, METTL8, PDCD11, ANO1, COP1, CCBE1, TNKS2, FAF1, KCNQ1, MMP24, KBTBD2, SEC23IP, SLC39A5, SPC24, CAPZB, FOXO3, PITX1, LRP1, SLIT3, OR2H2, EXOC6B, CAB39L, TTC7A, CCDC88A, SNUPN, ABCF3, RPL23A, GID8, KMT5A, COL9A2, ADAMTS14, KCNE4, ADAM12, PUM2, LILRB5, MDM4, CIAO3, ATG13, TTC27, PRLR, TENT5A, TMEM171, WWC2, WSCD2, MAFK, DRAM1, TNC, ADGRV1, COMMD6, GLCCI1, MYMK, SH3GL1, IGF1R, CREBRF, TLCD3B, ARVCF, TRAM2, FBXW11, DNAH10, GFRA3, SYT17, SUPT3H, ARHGAP17, FLT1, ADAMTSL4, CACNA1C, SPATA17, VCAN, ACAN, SCMH1, USP7, MEGF10, PAM, OLFM2, KCNJ15, SLC38A2, NCOR2, ZNF628, PITPNM2, IL11, MPDZ, ENPP2, PIEZO1, POLA2, CDKN1B, VSIG10L2, ASPSCR1, PCBP1, KY, CNOT4, MYEOV, LAMA2, TBX3, DIPK1B, FNBP4, TP53, AUTS2, CELF6, ZFHX4, DIS3L2, CACNA2D2, GIGYF2, BNC2, TGFBR3, ADCY3, PTPN13, DDX23, PAPPA2, IGF2BP3, SPPL3, NR3C1, GIP, GLI2, CEP120, ANK3, CAMTA1, PPM1J, AP3B1, ZNF420, GATAD2A, MAPK9, AMZ1, ROCK2, PIP4K2B, SLC8A1, SATB2, VRK2, INO80B, FUBP3, NBPF9, COL1A2, B3GAT3, CRISPLD2, CABLES1, CAST, RREB1, SNU13, RPN2, APC, SLC22A3, DTL, E4F1, EVA1B, JUND, KLF7, HOXC5, WWP2, TASOR, UBE2I, KLHL29, GHSR, HMG20B, KCNK5, CYP20A1, NFIC, ZBTB2, NPR3, LMOD1, ITSN2, COL14A1, PTP4A2, SLC30A1, PCED1B, ARHGAP15, PRICKLE1, OR8H2, DIPK1A, GJB7, DNMT1, ANTXR1, SERPINA1, CBFB, TNNT3, HSPA2, TET1, DLC1, EIF2AK3, XPO4, JARID2, ZNF800, PDGFC, EPB41L2, ABO, ADGRG6, TBCA, MAX, CCDC91, PCNX4, ZNF438, PLVAP, AXIN1, CDKAL1, ARHGAP26, ABHD17C, CPXM2, ASXL2, GREB1L, CTRB2, GALR1, AOC1, MERTK, PPARD, FRMD5, HORMAD2, COL5A2, EVC, SNX13, CCN1, ZHX2, ESR1, GCN1, HOXD11, KCNIP4, BICD2, ZBTB38, ERGIC2, LRMDA, CHD6, CCDC146, LETM2, TECPR2, SYNE1, CCND3, FTO, KCNJ12, TPSAB1, ATAD5

Column: 42003_2020_1334_MOESM4_ESM.xlsx-S8-Unnamed_3
Caption: A flow chart of this study is displayed in Fig. **1**  Supplementary Data 1–17
Genes (566): PNKP, ILRUN, CBFA2T2, KCNJ15, GRINA, DHRS7, RBL2, TRIP11, CTNNA1, PPHLN1, MTFR1L, DOHH, GSDME, DLST, HIF1AN, MDM4, BLTP3A, ZNF641, TBX2, PMM1, UVSSA, TBX6, MAST2, APOM, SLC41A1, CCDC92, TMEM87B, FNTB, ELMO3, XRCC1, ZNF749, KLHL5, SEC16A, CXXC5, AMPD3, MXD3, DEF6, RAD9A, NIPAL4, TPSD1, NDUFAF1, STRN, SUPT3H, IPO8, MMP24OS, CALHM2, NUTM2E, EML3, DOCK9, MOGS, FADS2, C12orf60, PCGF3, RPL13, INTS5, RGPD8, CYBRD1, KHNYN, ZNF500, FKBP15, RPRML, ATXN3, FAM177B, EXOSC5, PSMC5, TGM1, GNAO1, CSE1L, CFAP61, HLA-A, ABCB9, HLA-C, NOTUM, NADK, UBXN6, LUZP1, SNX17, FGFRL1, LAMC1, DYM, UBE2Z, PDE11A, PLA2R1, CALML6, GPS2, GAPVD1, FAM117B, ATF5, LRMDA, RHOC, CDKN2C, CABLES1, CYB561D1, ZBTB38, ATP13A2, ISL2, ARPC2, HMCES, IQCN, DNAJC12, LIF, PDE4DIP, ZBTB22, EXOSC9, COMMD7, TNFSF13, NDUFS4, FAM221A, SHFL, BMPR2, IFT122, SENP7, C6orf163, HOMEZ, PRELID1, ADCY4, ATAD2B, AKR1C3, HOXC6, RPS11, HAGHL, GNA12, MAU2, AKR1C1, CTNNAL1, PLA2G4B, BICD2, RFTN2, PDLIM7, PPT2, PLCL1, MMRN1, H1-0, ADCY3, GPN1, GSDMA, DDHD2, FTSJ3, INPP5B, IL23A, MN1, MAPK3, SLC38A11, ADAM19, TMEM176B, UPF3A, SLC35A1, USP7, BAG4, SYPL2, PPP2R5D, CAPRIN2, CDK2AP1, SEC31B, SORT1, SYN2, EIF6, MARCHF3, LEMD2, CCHCR1, KIFBP, SURF6, THAP3, WASHC3, HOXC5, MICAL1, CRELD1, PSORS1C1, DLG5, UBXN1, SH3BP1, CNP, EPM2A, TAPBP, SEMA4G, ZKSCAN8, CINP, CLCN7, PNKD, SNF8, SIGMAR1, FUBP1, TMBIM1, APPL1, INO80E, H4C8, CENPO, GBP3, MARCHF2, DLG1, ZNF304, CYP26B1, RPL10A, SCAPER, ADO, XRRA1, CARF, ACAD9, AFG2B, TRIM27, NDUFS1, ZNF317, GATAD2A, SMARCD2, PSRC1, APC, NPIPA1, CSAD, LBHD1, EIF2S1, PRPF4, DNAAF9, DMAC2, FBXW8, CPLANE2, RNF166, LTB4R2, BCL7A, KHK, SLC22A5, PABPC4, SMOC2, BAK1, MLST8, PLEKHA1, CYRIB, PIGC, PSMD9, TCEA3, FOXN2, NDUFB1, UQCC2, CHURC1, PROCR, INTS1, HSPA2, DCAKD, DESI1, B3GNT7, ZBTB7B, AKT1S1, RARS2, SNUPN, CD164, BLMH, ATP5MC1, ADAM17, ST3GAL6, ETFA, MAN2C1, CEP63, MSH6, JUP, IL18RAP, NUPR2, WAC, MCMBP, ZBTB25, RNF5, EVA1B, MSL1, PGD, TMEM52, SLC44A2, SIM2, ABO, FUZ, FZD2, NPIPA5, GSTM4, ZNF248, RNF135, CEP250, USP14, FTO, CTSS, TIMM22, POLA2, SMIM19, RFC1, HLA-DMA, PRKCE, CEP192, CDC42SE2, KMT5A, ZNF548, SLC1A5, ZNF559, MGAT3, ZFAT, C4B, INO80B, RABEPK, GPR19, COP1, MAPK10, TP53I3, SIX6, DNA2, QSOX2, RNF181, SPG7, UBE2Q2, H2BC5, NRBP1, EIF2B2, CUL7, CHP1, ICA1L, AXIN2, BCL7B, NT5C2, UBE2I, IGFBP3, CARD9, PDLIM4, PDE4C, CHPT1, FHL3, VAMP5, PFKM, P4HA2, ERMP1, TMEM258, ABCC8, RUFY2, RETREG2, TESC, SLC22A4, CELSR2, MAPRE1, ARL6IP4, MPND, L3MBTL3, EIF3G, CSGALNACT1, KIF1B, PUM2, IMP3, GGCX, RHBDL1, CDK11A, CCND2, UTP11, PDCD6IP, WBP11, NT5C3B, FGF11, CSDC2, REPS1, TSG101, KCTD9, USP53, MPHOSPH9, CALM2, ITIH4, CCDC171, LBX2, FEN1, PTPN1, FAM76B, RECQL5, UQCC3, ZCRB1, USP39, RGMB, SERPINH1, ARHGAP15, AMIGO1, KLRG1, FOXD3, RPS20, PARP10, ABHD8, MMP16, THOC5, TIGAR, ZRANB1, RPS6KB1, DPF3, ZNF664, DNAJC27, DNAH10, PADI2, CCDC154, METRN, TMEM150A, UQCC1, FIP1L1, SAP30BP, RRP15, GCAT, FHIP1A, MTMR2, SPPL3, TLCD3B, KRTCAP3, SLCO2B1, GDPD3, BRD10, SENP6, ITPA, AK9, CPXM2, SRR, MEI1, ZNF638, ZBTB1, C4A, METTL8, POU5F1, WDR24, OCEL1, ROCK2, NOTCH4, LMF1, TSPAN3, ZNF585B, TMEM176A, CBFB, CGREF1, BAIAP3, CHAF1A, CENPP, ATXN7L2, PASK, CDC16, CPNE1, ZNF362, PDXDC1, BRD3OS, NOC3L, REEP5, PLPP5, OGN, PRKCH, DHRS1, MICB, ZNF266, EIF5A, CTSK, TOP3A, ADGRG6, KIZ, TMEM69, KYAT3, MRTFA, HOXC10, PSPH, FBXO42, PLEC, COL5A2, BCKDHA, PPM1G, NUTM2B, CIAO3, C11orf24, SPAAR, IFT88, TPSB2, ITPR3, BSCL2, ADGRL4, TSKS, ERICH4, HLA-DQB2, SNRPC, VPS13C, ZNF25, B3GALT4, CEP57, MFAP2, TRIOBP, CROCC, ABCF3, NCOA7, PARD3, MYPN, UBXN2A, WBP4, RAB29, SRP19, CDC26, XRCC6, SPC25, MYO15A, PZP, RRN3, MTOR, B4GALT7, RPS18, ASAP1, EVI2A, PREX1, CENPX, REST, ANKRD11, MRPL34, SCRN2, KLHL10, SMPD2, NUCLEOLIN, RERE, SLC66A3, KRI1, CCDC66, YPEL3, PCNX4, HEATR3, BIN1, HDGFL2, LRRC45, UEVLD, FAM53A, MICA, CNPPD1, NUDT6, GSDMC, SLC38A10, LRRC69, FOXK2, POLR3H, HECTD2, PM20D1, ATP6V1E2, AKR1C2, C14orf39, CLCNKA, DDX51, SMDT1, LY6G5B, ANAPC13, CBLN3, RAB22A, ZNF76, SAE1, ATG7, DNAJC18, HLA-DRB5, ARVCF, WFIKKN1, ZSCAN23, SLC4A11, FAM228A, PPM1J, TMEM204, IPPK, FADS1, ZNF607, KLHL27, NBPF1, ZNF699, USP49, SF3A3, RPS26, GATM, FASTKD5, MAPDA, PPA2, HAUS8, FAM228B, ERGIC2, TEF, ZNF292, NDUFB8, AKTIP

Column: 42003_2020_1334_MOESM4_ESM.xlsx-S9-Unnamed_5
Caption: A flow chart of this study is displayed in Fig. **1**  Supplementary Data 1–17
Genes (76): CTRB1, CRELD1, EMILIN3, LRRTM2, IL33R, PENK, ASIP, MFAP2, QPCT, IDUA, COLEC11, DLK1, NQO1, MMP16, CPNE1, NDST1, GCKR, MICB, PLG, MRC2, LILRA6, HINT1, SCARF2, IL18R1, NFU1, ADAM23, TNFSF12, ASPN, ST3GAL6, IL17RD, TIMP4, SFRP1, COL15A1, EPHA2, CPZ, B3GAT3, PEAR1, B3GNT8, TNC, GHR, ABO, PATE4, KYAT3, GXYLT1, GDF15, LAMC2, PAM, IGFBP3, APOF, QSOX2, TMEM190, ITIH1, AKR1A1, GPC5, SMOC1, LILRB5, PCSK1, GAS1, MLN, ART4, ICAM1, CCDC126, RSPO3, PLA2R1, CNP, OBP2B, TPSB2, GNPTG, RPIA, AKR1C1, RGMB, MBL2, NTN1, MAPK3, CTSS, LILRB2

Column: 42003_2020_1334_MOESM4_ESM.xlsx-S10-Unnamed_8
Caption: A flow chart of this study is displayed in Fig. **1**  Supplementary Data 1–17
Genes (179): WDR24, MTMR2, KCNJ15, AKR1C2, SCNM1, BAIAP3, CIAO3, ATF7IP, SEH1L, WARS1, TOMM34, CDC42EP3, SCAMP1, PLCD1, RFC1, GATB, ADO, GPBAR1, GIMAP2, ZBTB7B, SIL1, COASY, ROCK2, CTNNAL1, MDM4, DYM, CRELD1, SMYD4, ADAM28, ILF3, ACYP1, ZGPAT, B3GNT8, ZNF585A, ATG7, SLBP, H4C16, GATM, DENR, HADHA, PHF2, JMJD4, UBE2I, ANTKMT, RBBP8, IMP3, PLEKHA1, SSH3, LSM1, ITM2B, TPM1, FURIN, MAX, MASTL, PIP4P2, STAB1, RAB11FIP4, MAU2, KCTD13, MAPKAP1, SCMH1, POLR2A, CCND3, FES, FOXK1, ADAR, PLCL1, PPP2R3C, TM7SF2, SMOX, SNX11, TRAM2, MRPL53, SLC43A2, RBM39, UVSSA, SLC22A4, PDE6D, KYAT3, ZNF438, KCNJ2, EXOSC9, PPFIA1, CAPRIN2, DCAF4, SLC30A5, CTDSP1, GTF3A, ZNF696, GGPS1, CYFIP2, HBQ1, SPG7, IL18R1, GFPT1, NUCKS1, LGR6, SWAP70, CHRNB1, MGP, DDX55, ZNF281, ACVR1B, PLA2G15, PIAS4, CCL28, UTP11, PGP, SLC20A2, CXXC5, SPPL3, NCOR2, CBFA2T2, AFG2B, FBXL16, GIGYF2, PLEC, BMPR2, GOSR2, TMBIM1, FAM76B, CDC7, MARCHF2, PLA2G4B, ZNF177, CDKN2D, YEATS4, MMRN1, INPP5E, MED20, HAGHL, NNT, TMTC4, ARRDC2, NT5C3B, SLC2A4RG, UBN1, PIGF, ROGDI, NDFIP1, BRD10, PCNA, HIF1AN, GTF2B, UQCC1, TMEM107, DGKQ, CEP95, RGS17, NUP205, TCN2, INO80E, UGDH, SFI1, PSEN2, LRRC61, POLA2, VHL, KRIT1, ADCY3, PNKD, SELENOM, INTS5, MXD3, CDC16, YWHAB, LUZP1, TRAPPC3, L3MBTL3, CEP192, CHCHD5, SUPT3H, MEF2C, FANCD2, COMMD7, METTL21A, MAD1L1, CREB1, NDUFS5

Column: 42003_2020_1334_MOESM4_ESM.xlsx-S11-Unnamed_1
Caption: A flow chart of this study is displayed in Fig. **1**  Supplementary Data 1–17
Genes (225): TGFB2, SH2B3, ZBTB38, SENP7, EIF2AK3, EVA1B, DHX38, DMP1, SFTPB, IGFBP3, MN1, MET, DCST2, MAST2, KCNK5, EVI5, CACUL1, ECE1, SPTY2D1, PBRM1, TRIOBP, CCND1, SLC1A5, IGF1R, PTP4A2, E2F7, SPRED1, SH3GL1, CAST, COL24A1, LTO1, BNC2, EIF4G1, GDF5, LRP5, MAP2K6, DNMT3B, GNA12, IST1, VGLL4, RAPGEF6, SMAD7, ZCCHC24, ACVR2B, ACAN, PHF12, CTNNAL1, DNM2, BICD2, WBP4, FHL2, SIX1, CNOT4, DCBLD2, NPR3, B4GALNT3, RDH10, TRAF4, PCGF5, GLI2, TUT7, BRD10, PHF2, CDKN1B, PIK3R3, DVL3, LAMA2, MYO9B, NACC1, ANO1, UBE4B, ATF7, RAB22A, MAPKAPK5, YAF2, H1-0, ADAM12, PPHLN1, ADM, CHSY1, SERPINE2, ETV6, MPPED2, MCL1, HOXD11, GXYLT1, CHD1, ADCY4, SP3, RARB, ARHGEF40, SLC44A2, FNDC3B, HEY2, RFX4, RREB1, SMAD6, SBF2, ERAL1, APOLD1, GRK5, FNIP1, ECM2, STAT6, ZBTB7B, PTCH1, IL11RA, MSRB3, LOXL2, STK40, ABHD17C, AOPEP, GLCCI1, BMP2, TRIB1, SLC4A7, SNX13, ADGRG6, FAM120A, ATXN3, KCNJ2, MAFF, BCL2L11, FBXW11, TGFBR3, NDST1, FAM120AOS, PAN2, JDP2, UBE2I, CDC14B, ADAM17, LRP1, BMP5, IL11, CMIP, ZNF821, GPBP1L1, FURIN, ADAMTSL4, RFLNA, TRIM54, CREB5, ARHGAP42, ZHX2, IER2, ESR1, LMO7, ATXN2, COL27A1, LOXL3, YLPM1, FRS2, EFEMP1, KLF12, ADAMTS19, ST3GAL1, FAM222B, AP2M1, ASAP1, CDON, ILF3, JAK1, INO80B, VEGFC, SLC20A2, SIX4, PIP4K2B, PPARD, PARD3, NFE2L2, CCDC142, ELF1, SMG6, CCBE1, TLK2, COBLL1, ATXN1L, SIM2, TBC1D12, FOXO3, PCGF3, MECOM, UBE3B, CRISPLD1, SUPT6H, PLEC, ZNF513, PYGO1, VGLL2, BMP6, NCOR2, ZNF664, TBX4, PIK3R1, HIBADH, ARVCF, TBX2, NOS3, MIER1, COL15A1, ANKRD52, ADAMTSL3, TLE1, CXXC5, CS, TBX3, INSR, SCUBE3, TMEM150A, L3MBTL3, NFKBIA, BLTP2, COL1A2, HHIP, TRIP11, FKBP10, EYA4, ITIH1, MAP2K7, RAB34, SPATS2L, RGMB, HDGFL2, PRICKLE1

Column: 42003_2020_1334_MOESM4_ESM.xlsx-S12-Supplementary_data_12_Genes_prioritized_by_all_the_6_sources
Caption: A flow chart of this study is displayed in Fig. **1**  Supplementary Data 1–17
Genes (1503): FOXN2, GPR139, PSRC1, CSKMT, DTL, ADGRG6, AMZ1, RYR1, THAP3, CFAP61, INO80, ABCC8, RFC1, TBX3, DDX23, SPATS2L, FUZ, ZNF749, BLTP2, ZBTB38, BMPR2, PZP, PMM1, NIBAN1, HOXC4, ECM2, TCEA3, CCDC92, GBP3, SMOC1, IST1, CAMKMT, DAB2, SEH1L, NFATC4, XKR7, RGMA, JAK1, PPP2R5D, TBCA, XRCC1, ZNF248, ANTKMT, LILRB2, ZNF565, TSG101, TESC, TRIM27, HAGHL, DIPK1A, CAPZB, CPZ, SCRN2, NUCLEOLIN, NTN1, ANO1, CACNA1D, MMP14, RDH10, COL15A1, SLC30A5, SSH3, LYN, PDCD11, NRDC, MAP3K3, LILRA6, THOC5, MET, USP39, ZNF607, VMP1, GNA12, ETFA, CENPX, XPO4, RNF183, NCOA6, DCAF5, ARL6IP4, COL9A2, PPIF, SHOX2, MICAL1, SMOX, SLCO2B1, TRPS1, COL6A2, CYB561D1, CSGALNACT1, COP1, DLG1, ANKRD55, ATP5MC1, ERGIC2, MSH6, EZH1, CDKN2D, SBNO1, HLA-DMA, PIP4K2B, NCOA7, CMIP, MED9, FBXW8, UBR1, RPS20, ZNF548, PREX1, CCND2, AKTIP, RHOC, TTLL5, GDF15, MRTFA, SWAP70, MEOX1, PARD3, ARHGEF40, FGFR4, KLHL25, PCBP1, MAD1L1, SLC38A11, TUT7, CPS1, ADO, UBXN2A, TP53, EIF5A, ARHGAP42, PATE4, COL27A1, COBLL1, KRIT1, TBX6, STAU1, ADAM23, NR3C1, DOCK9, CLCN7, SH2B3, ATAD5, SEC23IP, DMAC2, FEN1, FTSJ3, ATXN3, APOF, ZNF25, NPIPA5, OTUD4, CYP2C19, DLEU7, SERPINH1, ZNF304, IL18R1, C11orf24, ILRUN, UBE3B, WFIKKN1, SMG6, LMTK1, ARHGAP26, MFAP2, ADAM19, DAAM2, NUP205, FAM177B, NHEJ1, DLK1, CHCHD5, FKBP15, H1-0, SFRP1, CACNA1C, WNT4, GNAO1, KY, KLF12, VGLL2, EIF3G, COLEC11, RASEF, TRIM54, ADAMTSL1, AKAP7, CDON, OR2H2, BAHCC1, ATF5, STC2, NDUFB8, UQCC1, SMIM8, TNC, SNX17, DNAJC12, BICD2, RUFY2, TAT, ITIH3, PLPP5, ABCA6, PTPRU, GHR, ABHD17C, DNMT3B, TNKS2, HOXD11, AMIGO1, SLC7A1, UHRF1, HOXC10, C4A, IL23A, ADAM28, AKR1C3, GHSR, ATP2B4, MED13L, EVI5, SYT4, DGKH, PHC1, MEGF10, PPARD, LLGL1, HEYL, DOC2A, ASPN, ZGPAT, GNPTG, NUPR2, CCDC88A, PNKP, NOSTRIN, ROGDI, EXOC6B, LAMA2, HPCAL1, MARCHF2, SEMA4G, CCDC142, GDF5, CFAP299, TBX15, MBL2, PBRM1, PHF2, BCL2L11, COL5A2, AP2M1, TOP2A, RERE, ROCK2, CCND3, MVB12B, DVL3, CFAP251, BBC3, ZSWIM6, MYO1C, SELENOM, ZHX2, ZNF266, ZNF165, FGF11, GPBP1L1, TMEM150A, C4B, GPBAR1, RAB5IF, HLA-DRB1, ADAMTSL3, LMNA, LTBP4, HNRNPM, BAIAP3, FNBP4, RYBP, USP53, SOX9, SLC35A1, KCNK5, TMEM69, CARD9, NNT, MYCN, PLCL1, MN1, METRN, ZNF568, UBE2Z, PXMP4, ANKRD30A, DLST, CREB5, LMOD1, MAP2K6, THRB, EML3, ARHGAP15, REST, CAPRIN2, TASOR, PCGF5, TBX2, TSC22D2, IL11, USP7, SNF8, ZNF513, ADAMTS10, LTO1, B3GNT7, KBTBD2, DUSP1, CNBD2, ICAM1, DCAF4, C14orf39, IP6K3, FRS2, TMEM190, FBLN2, AMPD3, WBP11, PPP2R3C, GJB7, GALR1, ARHGAP21, DNAJC13, RNF5, FBXW11, AP2A1, TMEM18, GH1, IGF1R, CCDC171, GLI2, SNX11, ZNF800, GRK5, VAMP5, PCGF3, RAB29, ARHGAP24, METTL21A, ERAL1, NDUFS4, AKR1C2, ITPR3, RPIA, PIAS4, EN1, NCR3, HMGA2, DRAM1, NDST1, KMT5A, ATXN7L2, TRIP11, CRISPLD2, EML1, TPSD1, HEATR3, CCDC3, SBF2, MAX, FBXO42, APPL1, PTP4A2, CLCNKA, MARK3, AKR1C1, TEF, ATAD2B, TPSB2, PIEZO1, FAM228A, FNDC3B, ZCCHC24, COL24A1, HSPA2, ZBTB25, ADAM12, EXOG, AK9, PASK, LRP5, LY6G5B, VHL, CCDC62, INPP5B, CDCA2, COL6A3, PDXDC1, KIF1B, ZNF585B, PPM1J, SYNE1, GORAB, ARHGAP17, ZNF585A, PSMD9, AKT1S1, NPR3, SLC39A5, WDR24, PLEKHA1, SPATA31H1, TCN2, SLC66A3, TNFSF12, SAE1, CYFIP2, GDPD3, HADHA, QSOX2, MXD3, SCUBE3, CDC26, KRI1, IRF8, CACNA2D2, YEATS4, EPHA2, FGFRL1, NOTCH4, CCN3, CAST, FAF1, CNPPD1, LTBP1, IGFBP3, ZBTB7B, ANTXR1, BNC2, FOLH1, GTF3A, DLG5, BBOX1, ZNF500, ERMP1, POLR3H, OR2J1, STRN, PLEC, PPP6R3, FZD2, MCMBP, CCDC126, MYO9B, PRKG2, SOX5, SUSD5, CS, CCER1, CTRB1, GPHN, PRIM1, CYP20A1, MAPKAPK5, SLC41A1, MC4R, TBX4, DENR, TPM1, C12orf60, CAB39L, ERG, KCNU1, ADAMTSL4, ITPA, FNIP1, NPIPA1, CYP26B1, RPRML, NBPF9, PRPF4, SH3GL1, CMKLR2, DBF4B, MPHOSPH9, CDKN2C, ARID3C, ZNF699, EVA1B, NOC3L, SDCCAG8, PLA2G3, ABCB1, GCKR, MDM4, XRRA1, TMEM171, TRA2B, RRP36, ASTN2, CPLANE2, FUBP1, OCEL1, SMAD6, SURF6, TMEM258, NT5C2, MGP, SLIT3, CDK11A, NTAN1, ZNF420, ECE1, PLA2G6, MKX, SLC16A9, PABPC4, PTCH1, PAPPA, SLC4A7, PDE6D, LRRC69, DMP1, DNAJC27, PPARGC1A, CPXM2, CAMTA1, RBM39, WASHC3, ILF3, GREB1L, CROCC, ABR, PLAG1, MYEOV, TLE1, MKI67, EIF2B2, ART4, SMOC2, MTMR2, PHC2, PRKCE, KCNJ12, HLA-DQB2, ARRDC2, HERC4, GABPB2, LPAR1, RAD9A, OR4A47, BMP6, GFPT1, NIPAL4, CALHM2, PLA2G4B, WNT7B, KLHL27, TTC31, CPNE1, FAM221A, FAM53A, ZNF638, EMILIN3, VRK2, EPAS1, SCARF2, CDKN1B, HIF1AN, NDFIP1, ZRANB1, MAPK9, COMMD7, CDKAL1, CCHCR1, HABP4, ATP5MC2, NT5C3B, ZFAT, IDUA, CEP95, ZCRB1, EZH2, NQO1, INPP5E, POLR1F, YWHAQ, HOMEZ, SMIM19, C6orf163, WNT8B, EIF2AK3, SNX13, CEP63, GATM, ZNF292, PDLIM7, PTCD2, PTEN, TP53I3, ABO, SUPT3H, SLC2A4RG, CFLAR, YAF2, IRGQ, PPT2, CDKN3, PPHLN1, ALDOA, DNAAF10, ZNF177, ZNF311, ABCC9, HGFAC, HMG20B, ARID1B, CRADD, KRTCAP3, RPN2, HEMK1, TSPAN9, SERPINE2, MOGS, UTP11, DYM, DCST2, CTNNAL1, HMCN1, GATAD2A, CNOT4, ICA1L, MGAT3, INTS7, ADM, CREB1, NUCKS1, CHSY1, MMP24OS, TLK2, ADAMTS14, UBE2E2, PCNA, ZNF512, CEP250, PDE4DIP, ZBTB22, RBBP8, FOXK2, APOLD1, MEI1, LEMD2, IL18RAP, PPP2R2A, RARB, HBQ1, YWHAB, CCND1, GRB10, TM7SF2, ASIP, MPND, AKR1A1, CCBE1, CREBRF, ERICH4, LSM1, EVC, ABHD8, KLRG1, MBNL1, MARCHF3, KCTD13, FBXL16, SIM2, ACAN, ADAMTS3, SYPL2, GLI3, WBP4, APC, FLT1, ZNF281, PPARG, PUM2, PRAC1, UBXN1, IMP3, PARP12, STK40, PIK3R1, MTFR1L, RFLNA, ARID4B, HMCES, MYLK4, CNTNAP5, E4F1, AXIN2, KCNE4, MASTL, UQCC3, SLC22A5, H2BC5, GLIS3, ANKRD11, NIPSNAP1, SLC4A11, ZNF608, HPN, ANAPC10, MYO15A, PRLR, BRD10, CALM2, GAPVD1, ATG13, TARS1, ZNF462, AKAP12, GRM4, PFKM, ST3GAL6, FIP1L1, ZNF438, TIPE3, SPRY4, CHAF1A, LRP1, PIK3R3, UBE2I, LCORL, JAG1, DESI1, MGRN1, RNF181, POU5F1, METTL15, FAM76B, ZNF827, PRRX1, DAB2IP, PEPD, SENP7, DIS3L2, CEP57, CRYBA1, SRR, IFT88, LRRTM2, COASY, GPC5, UPF3A, ITPK1, COLGALT2, PRKCA, AFG2B, RPL13, NFATC1, LAMC1, GSDMC, NUTM2F, REEP5, LOXL3, PLCD1, DIDO1, PCTP, TGFBR3, SPAG17, MAU2, DPP9, KHK, IQCN, MGA, MRPL53, TSR1, SF3A3, PIP4P2, RBL2, AGO4, TBL2, BRD3OS, SMAD7, INO80B, MAP2K7, ACVRL1, NBPF1, NUTM2E, CLXN, TMIGD1, ARVCF, NUDT6, FADS1, PSPH, FOXK1, VCL, ZFP64, BOP1, SMYD4, CLIC4, GLCCI1, MIER1, TRIB1, MYMK, CCDC154, WDFY2, PIGC, P4HA2, RREB1, PENK, GTF2H5, SPATA17, ELF1, CDC14B, CXXC5, FAM117B, FASTKD5, TIGAR, MAPK3, ARPC2, TMEM204, NEDD4, MCL1, DNMT3A, BLTP3A, SH3BP1, TACC3, ADCY9, ELAVL2, ZNF559, SPRED2, CCDC91, TAPBP, NYAP2, STAT2, SEPTIN14, FAM120AOS, ZBTB4, PGP, IGF2, FES, FGF18, YY1AP1, EXOSC5, UBE2Q2, HABP2, TENT5A, KIF1A, CUL3, COL4A2, BSCL2, ATP13A2, RIN3, BPNT2, PRKCH, BMP5, CDK2AP1, GIGYF2, NOS3, EBF1, EFEMP1, IFT140, KLHL29, DGKQ, MAPKBP1, RGMB, KDM2A, SLC8A1, NFKBIA, FBXO11, BAG4, GMPPB, SAP30BP, REPS1, MLN, ST3GAL1, AOPEP, SMDT1, CHD6, PLPP3, M6PR, SOCS5, GXYLT1, PSKH1, ANAPC13, SPTY2D1, RSPO3, RAPGEF6, CASZ1, PGD, MMP24, ZIC2, COL2A1, CYP2U1, RNF144B, DENND2A, MAPDA, CDK6, CABLES1, SOCS2, RALGPS1, TOMM34, IRS1, SEC16B, EXD1, PKD1, MMRN1, IFT122, PLG, ITM2B, POLA2, ICE1, SHFL, CENPO, CLASP2, RING1, LIF, MLST8, IGF1, ASXL2, TECPR2, ITIH1, PCSK1, B4GALT7, FAM228B, TRAPPC3, DNM2, RPL10A, B3GALT4, TNNT3, SLC38A9, NADK, TMBIM1, PAM, ACVR2B, POLR2A, SIX6, LAMC2, FOXP2, LILRB5, MICB, SCAPER, SSH2, SCMH1, CYBRD1, ZNF696, ZNF559-ZNF177, ACVR1B, PDE3A, HEY2, MRC2, ADGRV1, PDLIM4, DNM3, MAPKAP1, NFU1, ADCY4, KLHL21, CTRB2, CALML6, EVI2A, CINP, MERTK, BAMBI, SERPINA1, MVK, RPS11, PLA2G15, SFI1, GATB, YLPM1, SLC30A1, CBFB, TSKS, BAK1, SDR16C5, FZD7, RNF166, E2F7, IPPK, SIX4, ZBTB26, KCNJ2, SENP6, SSUH2, MAPK10, PARP10, AUTS2, CBLN3, AMIGO2, COMMD6, ALKAL2, ANKRD52, PLEKHA5, ITGB6, VGLL4, COPG1, VCAN, FTO, CHRNB1, SPSB3, PSMD2, CETP, DDHD2, TWIST1, MRPL34, BDNF, UVSSA, B3GAT3, NPPC, CELSR2, RGS17, PRKG1, LETM2, TBC1D12, MAFF, MPDZ, HAPLN3, DDX55, MTOR, INTS10, EXOSC9, STAT6, CELF4, ACYP1, SMARCA5, PTPN13, LIN28A, CRELD1, ACAD9, DPF3, ZNF469, FNTB, CGREF1, VTA1, SPRED1, ZNF317, SMPD2, FOXO3, RNF123, PPRC1, LBHD1, SYN2, LBX2, TGFB2, ADGRD1, LOXL2, AKR1C4, FKBP10, GIMAP2, YPEL3, B3GNT8, NOTUM, SLC9A4, TMEM68, RRP15, ZBTB1, KLHL10, DHRS7, TRIM71, DNAAF9, PSMC5, STAB1, ADCY3, UBN1, SIX1, CHP1, LRRC61, ZNF821, KBTBD6, MEIOC, BIN1, DNAH10, SNU13, WWP2, PRICKLE1, WWC2, COL1A2, STARD3NL, HMGA1, CELF6, ZKSCAN8, TLCD3B, VEGFC, DLC1, MGMT, PABPN1, RGPD8, CALCOCO2, SEC24D, FAM124B, TRIOBP, SLBP, PTK2, PAN2, MOBP, IGF2BP3, EDNRB, CDK8, COX7A2L, CHURC1, TMCO5A, HINT1, KLF13, BCKDHB, TNS3, USP10, INO80E, ARL15, GNAS, MSRB3, WAC, NSD1, TRAF4, DOHH, RARS2, KCNK2, CUL7, TMEM52, RPS6KC1, THBS2, PM20D1, CTSK, LUZP1, COL14A1, ZNF664, NEURL4, BLMH, ASAP1, ARHGEF12, CSE1L, ANKFN1, DHRS1, RPS26, SRM, WNT5A, TTC7A, PKN2, PYGO1, UBXN6, KYAT3, MSL1, SIGMAR1, JPH2, MYPN, BCL7A, CACUL1, PHC3, JARID2, PPM1G, HAUS8, CSDC2, SIL1, GPR19, PPA2, TPSAB1, FURIN, KHNYN, CNP, TNFSF13, CHPT1, TIMP4, ZSCAN23, MAST2, CENPP, NCOR2, TTC27, NRIP1, PTPN1, USP14, AKAP9, BRD2, SGK1, TBX18, DYSF, FOXD3, UEVLD, MAN1C1, B4GALNT3, IGFBP6, JUP, RHBDL1, GOSR2, ISG20, SPC24, TEAD3, DDX51, ISL2, IL17RD, DCBLD2, PLVAP, DNAH12, HLA-C, GPN1, FHL2, FANCD2, TMEM87B, GPS2, PADI2, HDGFL2, SLF2, ANK3, TIAM2, HLA-B, CTDSP1, ZNF628, FILIP1L, PECAM1, KCNMB4, SMARCD2, KIFBP, CRISPLD1, TRAM2, EIF6, ETV6, VPS13C, TLK1, RFTN2, SPC25, RETREG2, EIF4G1, HOXC6, LCOR, BRD3, RIC8B, BCKDHA, CARF, UQCC2, RAB11FIP4, MLXIP, PCNX4, HORMAD2, INTS5, PSEN2, ZNF362, GFRA3, CBFA2T2, SLC38A2, HHIP, SLC26A8, PEX2, CTSS, SPAAR, NACC1, KLHL5, ELP1, CENPW, METTL8, SLC20A2, NUTM2B, GRINA, ADAM17, ATP6V1E2, BCL7B, CCL28, XRCC6, CDC16, NEO1, TOP3A, PPM1B, DST, OGN, PPIP5K2, CCN1, TET1, NIPAL2, SCUBE1, ADGRL4, SKI, SLC4A1, EXD3, AIF1, HOXC5, NDUFAF1, KCNJ15, DCAKD, SLC22A3, CHD1, CYRIB, KCNJ13, TMEM176A, PDE11A, IL17RC, PEAR1, DOT1L, APOM, STK39, SATB2, SCAMP1, PTPN14, UGDH, TIMM22, LRRC45, HEXIM1, CCDC17, LMF1, DGKD, NDUFS1, LTB4R2, FST, PITX2, AP3B1, ABCB9, ZBTB2, GCN1, TMEM176B, OR8H2, QPCT, CDC42EP3, PHF12, GIP, PPL, FAM193B, GAS1, FUBP3, IPO7, BCL6, TMTC4, USP49, PML, SFTPB, PROCR, ATXN1L, GCAT, RAB2B, NIPBL, SPRYD7, EIF2S1, RECQL5, FRMD5, DEF6, ZFHX4, RFX4, NDUFS5, LRMDA, PIGF, DHX38, SRP19, CDC7, SLC27A6, DAPP1, SLC43A2, OBP2B, MC3R, KCTD9, FADS2, DNA2, IL16, BCL11A, HLA-DRB5, MMP16, GSDME, ITSN2, ENPP2, INTS1, UBE4B, FHIP1A, MEF2C, ESR1, SLC38A1, LGR6, ATF7, ZBTB18, RAB22A, PHF5A, KIAA1614, L3MBTL3, NRBP1, TSPAN3, GGCX, KCNQ1, GLS, GUCY1A1, ATF7IP, SLC38A10, CD79B, PITX1, MANBAL, PRELID1, CTIF, LMO7, C2CD4A, PPFIA1, SMAD3, EYA4, RRN3, ADAR, MYH7B, CACNA1S, C10orf71, SLC22A4, SPPL3, INSR, WSCD2, PLA2R1, INO80C, PDE1A, NDUFB1, ATG7, MAFK, JAZF1, JMJD4, IL11RA, DNAJC18, CSAD, CEP192, ID4, BANP, SP3, CIAO3, S1PR2, ARID5B, CTNNA1, PDCD6IP, HLA-A, RABEPK, CCDC146, GIN1, ZNF76, MED20, HECTD2, LRRIQ3, RPS18, PHF21A, SEC31B, IPO8, LYPLAL1, CD164, AXIN1, IGFBP5, NTAQ1, SLC35E2B, SCNM1, PNKD, ZNF641, FHL3, OLFM2, MECOM, GGPS1, RNF169, ADAMTS19, TMEM107, C17orf67, PAPPA2, CCDC66, RPS6KB1, MAPT, RAB34, MPPED2, MAPRE1, SKP2, FAM120A, BMP2, PLCE1, PSORS1C1, SEC16A, WARS1, ARHGEF19, SPG7, NFIC, WNT9A, ITIH4, GTF2B, H4C8, LMX1B, ATXN2, SNUPN, RBPJ, SORT1, SNRPC, CDC42SE2, SMCR8, TET2, HIBADH, KIZ, CEP120, SYT17, ABCF3, MICA, JDP2, TIGD2, EPM2A, FAM222B, PRTFDC1, SLC44A2, TGM1, PDGFC, NOA1, GSTM4, MAN2C1, SLC1A5, ELMO3, SUPT6H, RNF135, PDE4C, NFE2L2, GRM1, GSDMA, IER2, TANC2, H4C16, LRRC71, IL33R
